Paper: PMC12014476
Source: Rummagene, which extracts columns of genes from supplementary tables. Genes are given as human symbols even where the study used another organism, and not in the table's order.

Column: 41380_2024_2820_MOESM2_ESM.xlsx-panel_A-Supplementary_Dataset_1_Gene-level_associations_of_targets_of_approved_compounds; 41380_2024_2820_MOESM2_ESM.xlsx-panel_B-Supplementary_Dataset_1_Gene-level_associations_of_targets_of_approved_compounds_-_List_per_compound; 41380_2024_2820_MOESM2_ESM.xlsx-panel_C-Supplementary_Dataset_1_Detailed_SNP_association_results_of_the_104_identified_genes_from_filtering_step_1
Genes (103): SLC32A1 CACNA1G CA8 KCNN3 DPYD ITPR3 ABCB1 HAPLN4 MAPK3 F2 SHMT2 CYP21A2 KCNJ11 CKB RXRB CLCN3 TNF GABBR1 FGFR1 LGSN CKMT1A KCNG2 MAP1A HSPA1A RLBP1 TUBB NT5C2 DPP4 CACNA1S CACNA1I DDAH2 CA14 KCNB1 PRKCB SLC2A2 RELA PSMB8 SLC8A1 CHRNA2 GABBR2 PSMB9 DARS2 EP300 NEU1 PSMA4 SLC47A1 CHRNA5 POMC FURIN OGFOD2 GRIA1 DRD2 NPC1L1 ACHE PSMB10 CHRNA3 TOP1 GRIN2A CYP2D6 SLC12A4 CATSPER2 HCN4 L3HYPDH PCCB NOS1 OPRD1 CACNA1C KCNJ13 CREB1 CACNB2 CHRNB4 GRM3 CACNG3 DDR1 KCND3 HCN1 B3GAT1 PRKCD AGER PAH CYP17A1 CACNA1A OAZ1 COX8A KCNQ5 MPL PTK2B THRB OGDH HTR5A ERBB4 NCAN PTGIS SCN5A KAT5 PLCL1 KCNG1 CACNA1D ABCC8 PDE4B CHRM4 TLR9 ANG
